Gene lists read by software from the paper's tables and supplementary files (Rummagene). Names were converted to human gene symbols, whatever the organism studied; row order is not kept.

Genes (92): ANAPC1 ANAPC11 ANAPC2 ATM BUB1 BUB1B BUB3 CCNA2 CCNB1 CCNB2 CCNB3 CCND2 CCND3 CCNE1 CCNE2 CDC14B CDC20 CDC23 CDC25A CDC25B CDC25C CDC26 CDC27 CDC45 CDC6 CDC7 CDK1 CDK2 CDK4 CDK6 CDK7 CDKN1A CDKN1B CDKN1C CDKN2A CDKN2B CDKN2C CDKN2D CHEK1 CHEK2 CREBBP CUL1 DBF4 E2F1 E2F2 E2F3 ESPL1 FZR1 GADD45B GSK3B HDAC1 MAD1L1 MAD2L1 MAD2L2 MCM2 MCM4 MCM5 MCM6 MCM7 MDM2 MYC ORC1 ORC2 ORC3 ORC4 ORC5 PCNA PKMYT1 PLK1 PRKDC PTTG1 RAD21 RB1 RBL1 RBL2 SFN SKP2 SMAD3 SMAD4 SMC1A SMC1B SMC3 STAG2 TFDP1 TFDP2 TGFB1 TGFB2 TP53 TTK WEE1 YWHAB YWHAE
Column: 44320_2024_39_MOESM4_ESM.pdf-1-Post-mitotic_phase_B

Genes (33): ACHE CHAT DLG4 FEV FOXA2 GABBR1 GABBR2 GAD1 GAD2 GLS GLUL GRIN1 GRIN2B KCNJ6 LMX1B MAP2 NEFH NEFM NEUROD1 NR4A2 RBFOX3 SLC17A6 SLC17A7 SLC18A3 SLC6A1 SLC6A3 SLC6A4 STMN1 SYP TBR1 TH TPH1 TUBB3
Column: 44320_2024_39_MOESM4_ESM.pdf-2-DCX

Paper: PMC11219738
